Paper: PMC8790603 (part 2 of 2)
Gene lists read by software from the paper's tables and supplementary files (Rummagene). Names were converted to human gene symbols, whatever the organism studied; row order is not kept.

Column: DataSheet1.xlsx-S1_DEgenes-Unnamed_5
Caption: Click here for additional data file
Genes (2081): AAMP, ABCA1, ABCA10, ABCA5, ABCA9, ABCC2, ABCF1, ABCF2, ABHD16A, ABHD17A, ABHD8, ABI1, ABRAXAS2, ACADM, ACAP3, ACBD3, ACKR1, ACTR5, ACVR2A, ADAM10, ADAM15, ADAMTS14, ADAMTS2, ADAMTS6, ADAMTS7, ADAT3, ADCK2, ADCK5, ADCY3, ADGRF5, ADGRL3, ADSS2, AEBP1, AEN, AFF1, AFF4, AFG1L, AGFG2, AGL, AGRN, AGTRAP, AHCTF1, AHNAK, AIF1L, AJM1, AK3, AK6, AKAP11, AKAP17A, AKAP8, AKAP9, AKT1, AKT2, ALDH16A1, ALDH1A1, ALDH1A3, ALDH1L1, ALDH3B1, ALDH4A1, ALG1, ALG11, ALKAL1, ALKBH1, ALKBH4, ALKBH7, ALPL, ALYREF, AMDHD2, AMIGO2, AMN, AMPD2, ANAPC11, ANGPTL1, ANKIB1, ANKMY1, ANKRD12, ANKRD13C, ANKRD13D, ANKRD18B, ANKRD20A1, ANKRD28, ANKRD52, ANO2, ANP32E, ANTXR2, AP1AR, AP2A1, AP3S1, AP5Z1, APBA1, APBA2, APBA3, APBB3, APCDD1, APLF, APLNR, APMAP, APOBEC3B, APOC2, APOD, APP, APPL1, APPL2, APRT, AQP3, AQR, ARAP1, ARAP3, ARFGAP1, ARFGAP2, ARHGAP12, ARHGAP21, ARHGAP42, ARHGAP45, ARHGAP5, ARHGEF10L, ARHGEF12, ARHGEF15, ARHGEF40, ARID3A, ARID4A, ARID4B, ARID5A, ARMC5, ARMC6, ARNT2, ARPP19, ARSB, ARSI, ASB1, ASB3, ASB9, ASCL2, ASF1B, ASGR1, ASPSCR1, ASRGL1, ASTN2, ATAD1, ATE1, ATF6, ATF6B, ATG12, ATG14, ATMIN, ATOSA, ATP10D, ATP1B1, ATP5PF, ATP6V0E2, ATP6V1C1, ATP6V1D, ATP8A1, ATP9B, ATRX, ATXN3, ATXN7L3, AURKB, AZI2, AZIN2, B3GALT6, B3GAT3, B3GNT9, B4GALNT4, B4GALT2, B4GALT7, BAHD1, BAP1, BARX2, BAX, BAZ1A, BAZ1B, BAZ2B, BBOF1, BCAR1, BCLAF1, BCLAF3, BCO2, BDP1, BEND7, BET1L, BHLHE41, BID, BIK, BIN1, BIRC5, BKGD, BLOC1S5, BLOC1S6, BLTP1, BLZF1, BMAL1, BMI1, BMP2K, BMP3, BMP4, BMP7, BNIP2, BNIP3L, BNIP5, BOD1L1, BOP1, BRAT1, BRINP3, BROX, BRWD3, BTBD7, BTBD9, BUB1, BUD23, BUD31, C11orf58, C12orf56, C15orf40, C18orf32, C19orf25, C1D, C1QTNF5, C21orf58, C2CD5, C2orf72, C2orf76, C6orf136, C8orf82, CA3, CACNB3, CACTIN, CALCOCO2, CALCRL, CALM2, CAMK4, CAMSAP3, CAPN10, CAPN12, CAPN15, CAPN6, CAPN7, CAPS, CARD19, CARF, CARHSP1, CARS2, CASP2, CASP8AP2, CAST, CBLB, CBLL1, CBX2, CBX4, CBX8, CC2D2B, CCDC121, CCDC122, CCDC152, CCDC170, CCDC174, CCDC175, CCDC18, CCDC186, CCDC191, CCDC22, CCDC28B, CCDC50, CCDC61, CCDC66, CCDC71, CCDC78, CCDC82, CCDC88B, CCDC90B, CCDC91, CCL20, CCND1, CCND3, CCNF, CCNO, CCNT2, CCP110, CCR10, CCR3, CD14, CD164, CD2AP, CD320, CD3E, CD46, CD58, CD8B, CD93, CDC42BPA, CDC42EP1, CDC42EP3, CDC42EP5, CDC5L, CDC7, CDCA3, CDCA5, CDH11, CDH24, CDH5, CDK10, CDK11B, CDK13, CDK16, CDK2, CDK4, CDK5R1, CDK8, CDPF1, CDT1, CDX2, CENPB, CENPC, CENPM, CENPX, CEP112, CEP126, CEP131, CEP162, CEP350, CEP63, CEP70, CEP72, CEP85, CEP95, CEPT1, CERK, CFAP263, CFAP36, CFAP410, CFAP97, CFDP1, CFP, CGREF1, CHCHD6, CHD1, CHD2, CHD3, CHD6, CHD9, CHDH, CHID1, CHLSN, CHMP3, CHMP4A, CHMP5, CHRNB1, CHST12, CHST2, CHSY3, CHTF18, CHURC1, CIAO3, CIMAP1B, CIRSR, CISH, CLC, CLDN5, CLEC11A, CLGN, CLIP1, CLK1, CLN6, CLPX, CLTRN, CNGA1, CNNM3, CNOT2, CNOT3, COL15A1, COL16A1, COL17A1, COL18A1, COL1A1, COL1A2, COL4A5, COL5A1, COL5A3, COL7A1, COLGALT1, COMT, COPS2, COQ4, COTL1, COX11, COX20, CPEB2, CPEB3, CPLANE2, CPXM1, CRABP1, CRACR2B, CREBL2, CRELD2, CRHBP, CRIP2, CRYBG3, CSDE1, CSKMT, CSNK1E, CSNK1G2, CSNK1G3, CSNK2A1, CSPP1, CTBP1, CTBS, CTDSP1, CTDSPL2, CTNNBIP1, CTR9, CTSL, CTSO, CTTNBP2NL, CTU1, CTU2, CUL2, CUL3, CUL4B, CWC22, CWC27, CWF19L2, CXXC5, CYB561, CYB561D1, CYB561D2, CYBA, CYBRD1, CYGB, CYP2C8, CYP4V2, CYREN, D2HGDH, DAAM2, DACH1, DACT1, DAGLA, DAZAP1, DBNL, DCAF6, DCAKD, DCP1B, DCTD, DCTN1, DCTN4, DCTN6, DCTPP1, DCUN1D1, DCUN1D4, DDX1, DDX28, DDX39A, DDX46, DDX50, DDX51, DDX54, DDX56, DEF8, DEGS2, DEK, DENND4C, DENND5B, DENR, DGCR6, DGCR8, DGKQ, DHFR2, DHRS11, DHRS13, DIRAS1, DIS3, DLG1, DLG3, DLL1, DMXL2, DNAH7, DNAI4, DNAJB14, DNAJB6, DNAJC1, DNAJC13, DNAJC19, DNAJC21, DNAJC5, DNAJC8, DNMBP, DNPH1, DOCK1, DOK1, DOK2, DORIP1, DPAGT1, DPF3, DPH3, DPP4, DPP7, DPP8, DPY30, DRC8, DSC2, DSEL, DSP, DST, DTL, DTWD1, DTYMK, DUS1L, DUS2, DUS3L, DUSP7, DVL1, DYNC1I2, DYNC2I1, DYNC2LI1, DYNLRB1, DYNLT3, DYSF, E2F1, E4F1, EBAG9, ECHDC3, ECI1, ECM1, ECSIT, EDNRA, EEF1D, EEIG1, EFCAB13, EFCAB14, EFHD2, EGFL7, EGFL8, EGLN2, EHD3, EIF1B, EIF2AK3, EIF3A, EIF3J, EIF3K, EIF4E3, EIF4G3, EIF5A, EIF5A2, EIPR1, ELAPOR1, ELAVL1, ELAVL4, ELF2, ELMOD2, ELN, ELOVL4, EMC1, EMC10, EMC2, EMC7, EMID1, EMILIN2, EML3, EMP1, ENAH, ENGASE, ENHO, ENPP1, ENTREP2, EPC2, EPHB4, EPN3, EPOR, EPS8, ERAL1, ERBIN, ERCC6L2, ERF, ERGIC2, ERRFI1, ESAM, ESCO1, ESF1, ESS2, ETFDH, EVI2B, EVI5, EXOC1, EXOC5, EXOC6B, EXOSC5, EXPH5, EXTL2, EZR, F12, FAAP100, FAAP20, FAH, FAIM, FAM110A, FAM124B, FAM47E-STBD1, FAM76B, FAM8A1, FANCG, FANCI, FARSA, FASTK, FASTKD4, FAT1, FBN2, FBXL14, FBXL15, FBXL19, FBXL6, FBXL8, FBXO10, FBXO32, FBXO36, FBXO41, FBXO48, FBXO6, FBXW7, FCSK, FDXR, FEM1C, FERRY3, FES, FEZ2, FGD6, FGF9, FGFR1OP2, FGFR4, FHL3, FHOD1, FICD, FKBP3, FKBP8, FLOT2, FLT1, FLVCR1, FLYWCH1, FMNL2, FMO4, FMR1, FNDC4, FNIP1, FNIP2, FOXD2, FOXJ3, FRA10AC1, FRG1, FRMD8, FRS3, FSCN1, FUBP3, FUT6, FXR1, FZD8, G3BP2, G6PC3, GABBR1, GABPA, GALK1, GALNT1, GALNT7, GALT, GANAB, GAR1, GAREM1, GARRE1, GAS2L1, GAS6, GATA2, GCAT, GCC2, GCDH, GCFC2, GCHFR, GCNT4, GCOM1, GDAP2, GEMIN4, GFOD2, GGCX, GGNBP2, GIMAP1, GIMAP6, GIN1, GINM1, GINS2, GKAP1, GLI4, GLIPR2, GLS2, GLYCTK, GLYR1, GMCL1, GMEB2, GMPPB, GNAL, GNAS, GNB1L, GNB2, GNG12, GOLGA4, GOLGA7B, GOLGB1, GOLIM4, GON4L, GPAA1, GPAT2, GPATCH11, GPBP1, GPBP1L1, GPC1, GPNMB, GPR108, GPR143, GPR146, GPR34, GPS1, GPSM1, GPX1, GRAP2, GRID1, GRIP1, GRK2, GRK6, GSTCD, GTF2A1, GTF2A2, GTF2H1, GTF2H2C, GTF3C5, GTPBP10, GTPBP6, GXYLT1, H1-10, H1-4, H2AC12, H2AC14, H2AC15, H2AC16, H2AC17, H2AC19, H2AC20, H2AC21, H2AC25, H2AC4, H2AC7, H2AX, H2BC10, H2BC12, H2BC14, H2BC15, H2BC18, H2BC21, H2BC26, H2BC3, H2BC6, H3C1, H3C10, H3C11, H3C12, H3C13, H3C14, H3C4, H3C8, H4C1, H4C14, HACL2, HAGHL, HAPLN3, HAT1, HAUS5, HAUS7, HCFC2, HDAC2, HDAC7, HDHD5, HEATR5A, HELZ2, HEMK1, HERC4, HES2, HES4, HEYL, HGF, HGH1, HHIP, HHLA2, HIC1, HIC2, HIF1AN, HIP1R, HIVEP1, HK2, HK3, HLA-F, HM13, HMGA1, HMGXB3, HNRNPA2B1, HNRNPH2, HNRNPH3, HNRNPU, HOOK3, HOXA13, HOXB8, HOXD12, HPN, HRH1, HRH2, HROB, HSD17B13, HSD17B8, HSH2D, HSPA12B, HSPBP1, HTATSF1, HUS1B, IBA57, IDH2, IDUA, IFIH1, IFITM1, IFITM2, IFITM3, IFNAR1, IFT25, IFT54, IFT56, IFT70A, IFT74, IFT81, IFT88, IGBP1, IGDCC4, IGFBP2, IGFLR1, IGSF8, IHH, IK, IKBKG, IKZF5, IL13RA2, IL9R, IMP3, IMPDH1, INTS11, INTS12, IPMK, IPO9, IQGAP1, IQGAP2, IRAK1, IRF2BP1, IRF2BPL, IRF5, IRF7, ISCU, ISOC2, ISYNA1, ITFG1, ITGAV, ITGB1, ITPA, ITPR2, ITSN1, ITSN2, IVNS1ABP, IWS1, IZUMO4, JAG2, JMJD1C, JMJD7-PLA2G4B, JMJD8, JRKL, KANK3, KANK4, KAT2A, KATNB1, KAZN, KCNN4, KCTD15, KCTD9, KDM7A, KDR, KIAA0930, KIAA1143, KIAA1217, KIDINS220, KIF13B, KIF16B, KIF1B, KIF26A, KIF3A, KIF5B, KIFBP, KIFC1, KIT, KIZ, KLF3, KLHL20, KLHL25, KLHL36, KLHL41, KLK4, KMT5B, KRCC1, KREMEN1, KRR1, KTN1, L3MBTL3, LAGE3, LAMA3, LAMTOR5, LAPTM4B, LARP4, LARP7, LAT, LCN6, LCOR, LDHA, LDLRAP1, LEFTY1, LFNG, LGALS8, LGR4, LHFPL2, LIG1, LIG4, LIMD1, LIME1, LIMK2, LIN7C, LIPT2, LLGL1, LLPH, LMBRD2, LMF2, LMNB2, LMO2, LMO7, LONP1, LOXL3, LPCAT1, LRFN4, LRIF1, LRP3, LRRC14, LRRC24, LRRC26, LRRC40, LRRC45, LRRC49, LRRFIP1, LSM7, LSM8, LTBP4, LTC4S, LTN1, LUC7L2, LUZP1, LYRM7, LZIC, LZTS2, MACC1, MACROD1, MACROH2A1, MAD2L2, MADCAM1, MAF1, MAFK, MAGED4B, MAGI1, MAGOH, MAL2, MAMDC4, MAN1A1, MAN2C1, MANEAL, MAP2, MAP2K2, MAP2K4, MAP2K7, MAP3K10, MAP3K11, MAP3K13, MAP3K2, MAP7D2, MAPK7, MAPKAPK3, MATK, MATR3, MBD3, MBIP, MBLAC1, MBNL2, MBOAT2, MBOAT7, MC1R, MCM2, MCM5, MCM7, MCOLN3, MCRIP1, MCRIP2, MED22, MED26, MEF2A, MERTK, METRN, METTL26, MEX3D, MFAP1, MFAP3L, MFF, MFHAS1, MFSD12, MGA, MGAT1, MIA2, MIB2, MICU2, MID1IP1, MIER1, MIER2, MIER3, MIF, MIGA1, MIGA2, MIIP, MIPEP, MLF2, MMP1, MMP19, MMP23B, MNX1, MOB1B, MOB4, MORC2, MORC3, MORF4L1, MORN2, MOSPD1, MOSPD2, MPHOSPH10, MPHOSPH8, MPV17, MRC1, MRGBP, MRI1, MROH6, MROH7, MRPL23, MRPL41, MRPL55, MRPL9, MRPS26, MRPS31, MSH5, MSR1, MTCH1, MTDH, MTIF3, MTLN, MTMR11, MTREX, MTRF1, MTX1, MXD4, MYCT1, MYG1, MYNN, MYO3A, MYOC, MYSM1, MZT2A, MZT2B, N4BP2L2, NACC1, NADSYN1, NAGLU, NAPG, NAPRT, NARS1, NAT9, NAXE, NBL1, NCAPD3, NCAPG2, NCAPH2, NCK1, NCK2, NCLN, NCOA1, NCOR1, NDFIP1, NDUFA5, NDUFAF3, NDUFB11, NDUFS4, NDUFS7, NDUFS8, NDUFV1, NEDD4, NEIL2, NEK1, NEK11, NELFB, NEMF, NENF, NES, NET1, NFATC4, NFE2L1, NFE2L2, NFKBIZ, NFX1, NFYB, NHERF2, NHP2, NIPBL, NKAPD1, NLE1, NME3, NMUR1, NOC4L, NOD2, NOL10, NOL8, NOS3, NOTCH1, NOTCH2NLB, NOTCH3, NOXA1, NOXO1, NOXRED1, NPAT, NPDC1, NPM3, NR1D2, NR2C2AP, NRCAM, NSA2, NSRP1, NT5C3B, NT5E, NT5M, NTHL1, NTMT1, NTRK3, NUB1, NUBP2, NUCLEOLIN, NUDCD3, NUDT12, NUDT16L1, NUDT22, NUDT4, NUDT8, NUP133, NUP210, NUP62, NXT1, NYNRIN, OCIAD1, ODR4, OGA, OGFOD2, OGFOD3, OGFR, OLFM4, OMG, OPLAH, OPTN, ORAI1, OSBPL11, OSBPL1A, OSBPL5, OSBPL9, OSTM1, OTUD7B, OXR1, P2RX1, P3H4, P4HA1, P4HTM, PACC1, PAFAH1B1, PAFAH1B3, PAG1, PAGR1, PAIP1, PAIP2, PAK1, PAOX, PAPOLA, PAPPA, PAQR7, PARD3, PARD3B, PARD6B, PARG, PARP10, PARP4, PASK, PAXX, PCCA, PCDH12, PCDHGC3, PCGF5, PCM1, PCMTD1, PCOLCE, PCOLCE2, PCYT1A, PDCL, PDCL3, PDE1C, PDE8A, PDGFB, PDIA5, PDS5B, PEAR1, PEG10, PEMT, PEX10, PEX16, PFDN4, PFKFB4, PGF, PGGHG, PGRMC2, PGS1, PHACTR2, PHACTR4, PHAX, PHB2, PHC2, PHETA1, PHETA2, PHF19, PHF20L1, PHF3, PHIP, PHLPP2, PHOSPHO2, PIAS1, PICALM, PIDD1, PIGC, PIGQ, PIH1D1, PIK3C2A, PIK3CA, PIK3R1, PIM3, PIMREG, PIP5K1B, PITX1, PJA2, PKN2, PKN3, PKP3, PLA1A, PLA2G6, PLAT, PLCXD1, PLCXD3, PLD4, PLEKHA1, PLEKHF1, PLEKHG5, PLEKHH3, PLOD2, PLS1, PLVAP, PLXNA4, PLXND1, PNISR, PNN, PNPLA8, PNPO, PODXL2, POF1B, POLB, POLD2, POLG, POLL, POLM, POLR2K, POLR2L, POLR3H, POM121C, POP7, PPFIA3, PPHLN1, PPIF, PPIG, PPL, PPM1A, PPM1F, PPM1H, PPM1J, PPP1CB, PPP1R12A, PPP1R15A, PPP1R1B, PPP1R2, PPP1R36, PPP1R37, PPP2CB, PPP2R1A, PPP2R2A, PPP2R3A, PPP3CA, PPP4R3B, PRKACA, PRKAR2B, PRMT1, PRMT6, PROCR, PROM2, PROSER2, PRPF18, PRPF38A, PRR5, PRR7, PRRC2C, PRRX2, PRSS12, PRSS23, PRXL2B, PSEN1, PSIP1, PSMB10, PSMB8, PSMC4, PSMC6, PSME3IP1, PTBP1, PTEN, PTGDR2, PTGER2, PTGES2, PTGIR, PTGR2, PTPA, PUF60, PUM2, PUS10, PUSL1, PWWP2B, PYCARD, PYCR2, PYCR3, PYGO2, PYROXD1, QPCTL, QTRT1, R3HDM4, RAB12, RAB18, RAB21, RAB22A, RAB40C, RAB43, RAB5A, RAB6A, RABAC1, RABEP1, RABEP2, RAC3, RAD50, RAD51D, RAD54L, RAD9A, RADX, RAI14, RAMP2, RAMP3, RANBP2, RANGAP1, RAP1A, RAP1B, RARB, RARG, RASA1, RASIP1, RASL11A, RASSF1, RASSF6, RASSF7, RAVER2, RB1CC1, RBAK, RBBP9, RBFOX1, RBM10, RBM14, RBM23, RBM26, RBM27, RBM39, RBM41, RBM42, RBP1, RBP5, RBPJ, RCAN1, RCBTB2, RCC1, RCC1L, RCC2, RCOR3, RDH13, RECQL4, REEP3, REEP6, RELL2, REPIN1, RET, RETREG1, REV3L, REX1BD, REXO1, RFC1, RFC5, RFLNB, RFX1, RGMB, RGPD6, RGS1, RGS11, RGS14, RGS19, RGS6, RHBDD3, RHEB, RHOT2, RHPN1, RIDA, RIGI, RIMOC1, RIOK3, RLN1, RMDN1, RMDN3, RMND5B, RNASEH2C, RND3, RNF103, RNF112, RNF114, RNF123, RNF126, RNF146, RNF181, RNF187, RNF19A, RNF20, RNF220, RNH1, RNMT, RNPEPL1, ROCK2, RPAP1, RPAP2, RPGR, RPL10, RPL13, RPL18, RPL18A, RPL29, RPLP2, RPS15, RPS28, RPS6KA2, RPS6KA4, RPS6KB2, RPSA2, RPUSD1, RPUSD2, RRAGC, RRM2, RSBN1L, RSF1, RSL24D1, RSRC2, RTN4R, RUFY1, RUNDC3B, RUNX1, RUSF1, RUVBL2, RWDD1, RXRA, RYK, S1PR1, SAMD11, SAMD14, SAMD15, SAMD4A, SAP30L, SAPCD2, SARS2, SBDS, SBF1, SBNO1, SC5D, SCAF11, SCAND1, SCAPER, SCFD1, SCG2, SCO2, SCRIB, SCRN2, SDAD1, SDCCAG8, SDF2L1, SDHAF1, SDK2, SEC61A1, SEC62, SECISBP2L, SELENOH, SELENOO, SELP, SEMA3E, SEMA6A, SEMA6C, SENP2, SENP6, SENP7, SEPTIN10, SEPTIN7, SEPTIN9, SERF1A, SERINC1, SERPINA1, SERPINH1, SETD2, SETD3, SETX, SF3B2, SF3B6, SFR1, SFXN2, SGSH, SGSM3, SH2B1, SH2D3C, SH3BGRL, SH3D19, SH3GL2, SH3GLB1, SH3TC1, SHARPIN, SHD, SHMT1, SHMT2, SHOC2, SHTN1, SIGIRR, SIGLEC7, SIVA1, SKAP2, SKP1, SKP2, SLC12A7, SLC12A9, SLC17A4, SLC1A1, SLC25A10, SLC25A16, SLC25A36, SLC25A39, SLC25A43, SLC25A46, SLC25A53, SLC27A3, SLC2A13, SLC2A4RG, SLC30A4, SLC33A2, SLC35B2, SLC35B4, SLC35H1, SLC37A2, SLC38A10, SLC38A11, SLC38A9, SLC39A3, SLC3A1, SLC40A1, SLC41A2, SLC41A3, SLC43A2, SLC45A3, SLC49A3, SLC4A2, SLC61A1, SLC66A2, SLC75A1, SLC7A11, SLC9A2, SLCO4A1, SLF2, SLK, SLMAP, SLTM, SLU7, SMAD6, SMAP1, SMARCA5, SMARCAD1, SMC3, SMC6, SMOC2, SMOX, SMPDL3A, SNAI2, SNAI3, SNAP47, SND1, SNED1, SNORC, SNRPA, SNRPB, SNRPB2, SNTB1, SNW1, SNX13, SNX14, SNX17, SNX5, SOD3, SON, SORD, SOS1, SOS2, SOSTDC1, SOWAHC, SOX12, SP6, SPA17, SPAG9, SPARC, SPAST, SPATS2L, SPC24, SPECC1L, SPHK1, SPIN1, SPINK4, SPOCD1, SPON2, SPPL2B, SPRYD7, SPTBN1, SPTSSA, SREK1, SREK1IP1, SRGAP1, SRM, SRMS, SRP14, SRP19, SRP54, SRPX2, SRRM1, SRSF10, SRSF4, SRSF9, SS18, SSBP1, SSBP4, SSNA1, SSPN, ST18, ST20-MTHFS, ST3GAL2, ST3GAL6, ST6GALNAC4, ST8SIA6, STAG1, STAG2, STAM2, STAU1, STAU2, STEAP2, STEAP3, STIMATE, STING1, STK11, STK25, STK38L, STMN3, STPG1, STRBP, STRN, STUB1, STX12, STX19, STX7, STX8, STXBP3, SUB1, SULT1B1, SUN2, SUPT6H, SUV39H1, SUZ12, SV2A, SV2C, SVIL, SWT1, SYF2, SYK, SYNDIG1, SYNE4, SYNGR2, SYTL1, TAB2, TAB3, TAC3, TACC1, TACC3, TAF3, TAF4, TAF6L, TAL1, TALDO1, TAMALIN, TANGO2, TANK, TAOK2, TAOK3, TAP1, TARBP2, TARS1, TARS2, TAS1R3, TASOR, TATDN1, TAX1BP1, TBC1D10A, TBC1D15, TBC1D16, TBC1D23, TBC1D24, TBCA, TBCD, TBK1, TBX2, TC2N, TCAF2, TCEAL1, TCEAL9, TCF21, TCIRG1, TCP11L1, TDRD3, TEDC1, TEDC2, TELO2, TENT2, TEPSIN, TERF1, TESC, TESMIN, TFPI, TFPI2, TGM2, THAP5, THAP6, THBS4, THEM6, THOC2, THOC6, THOP1, THRB, THSD1, THSD4, THUMPD2, THY1, TIGD5, TIMM13, TIMM17B, TIMM21, TIMM50, TIMP4, TJP1, TK1, TKFC, TKT, TLE2, TLK1, TM4SF18, TMC6, TMCC1, TMED1, TMED3, TMED4, TMED5, TMED9, TMEM101, TMEM102, TMEM119, TMEM121, TMEM125, TMEM129, TMEM144, TMEM147, TMEM160, TMEM204, TMEM205, TMEM237, TMEM250, TMEM255B, TMEM258, TMEM259, TMEM38A, TMEM39A, TMEM50A, TMEM8B, TMEM9, TMIGD2, TMOD3, TMSB15B, TNFRSF14, TNFRSF25, TNFRSF4, TNFSF13, TNFSF15, TNIP2, TNKS2, TNNT2, TNRC6A, TOGARAM1, TONSL, TOP1, TOP2B, TOP3B, TOPBP1, TOPORS, TOR1AIP1, TOR4A, TOX, TP53I11, TP53I13, TPGS1, TPGS2, TPM1, TPR, TPRA1, TPSB2, TPST2, TRA2A, TRABD, TRADD, TRAF2, TRAF6, TRAP1, TRAPPC13, TRAPPC6A, TRIM11, TRIM65, TRIM68, TRIP12, TRIP13, TRMT1, TRMT13, TRMU, TRPM2, TRPM7, TRPV2, TSC22D4, TSLIG1, TSLIG2, TSPAN11, TSPAN14, TSPO, TSR3, TSSC4, TTC17, TTC33, TTC39B, TUBGCP6, TUFM, TUSC1, TUT7, TVP23A, TWF1, TXLNG, TXNL1, TXNRD2, TYMP, TYRO3, TYSND1, U2AF2, U2SURP, UACA, UBA5, UBE2B, UBE2K, UBE2S, UBE2T, UBE2V2, UBE2W, UBE3A, UBE4A, UBR3, UBR5, UBTD1, UBXN2B, UBXN7, UFL1, UFSP1, UNC119, UNC119B, UNC93B1, UNG, UPF1, UPF2, UPF3B, UPK3A, UQCC4, UQCRB, URM1, USHBP1, USO1, USP1, USP12, USP16, USP21, USP22, USP25, USP43, USP48, USP49, USP5, USP53, UVSSA, VAMP3, VAMP4, VAMP7, VAPA, VCPIP1, VEZF1, VEZT, VIRMA, VPS13A, VPS29, VPS36, VPS41, VPS50, VPS54, VRK3, VSTM2A, VTA1, WASHC2C, WASHC5, WASL, WBP4, WDR18, WDR20, WDR25, WDR44, WDR5, WDR55, WDR62, WDR72, WDR90, WIPF2, WIZ, WRAP53, WTAP, WTIP, XPO6, XRCC3, XRCC4, XRN1, XYLT2, YDJC, YIF1A, YIF1B, YIPF2, YPEL5, YTHDC1, ZBTB38, ZBTB42, ZBTB45, ZBTB46, ZC3H13, ZC3H14, ZC3H15, ZC3H3, ZC3H4, ZC3H6, ZC3H7B, ZCCHC14, ZDHHC21, ZFP28, ZFP91, ZFR, ZFYVE16, ZGPAT, ZHX1, ZMYND11, ZMYND19, ZNF112, ZNF141, ZNF148, ZNF160, ZNF184, ZNF189, ZNF219, ZNF226, ZNF254, ZNF260, ZNF292, ZNF296, ZNF324, ZNF326, ZNF350, ZNF37A, ZNF428, ZNF432, ZNF433, ZNF439, ZNF440, ZNF441, ZNF449, ZNF471, ZNF484, ZNF496, ZNF497, ZNF506, ZNF524, ZNF528, ZNF536, ZNF561, ZNF562, ZNF570, ZNF572, ZNF574, ZNF577, ZNF585B, ZNF600, ZNF608, ZNF624, ZNF638, ZNF644, ZNF654, ZNF668, ZNF672, ZNF674, ZNF681, ZNF687, ZNF696, ZNF699, ZNF701, ZNF706, ZNF707, ZNF721, ZNF74, ZNF771, ZNF773, ZNF775, ZNF777, ZNF782, ZNF787, ZNF792, ZNF830, ZNF837, ZNF845, ZNF883, ZNF91, ZNG1E, ZNHIT6, ZRANB2, ZSCAN26
